Paper: PMC10586828
Gene lists read by software from the paper's tables and supplementary files (Rummagene). Names were converted to human gene symbols, whatever the organism studied; row order is not kept.

Column: hc9-7-e0298-s007.xlsx-Normal-MASLD_MASH-Variable; hc9-7-e0298-s007.xlsx-MASLD-MASH-Variable
Genes (14): CCL5, CD3G, CD48, CXCL10, CXCR4, DOCK8, HLA-DPB1, HLA-DRA, IL7R, INPP5D, LGALS3, SPP1, SYK, TLR7

Column: hc9-7-e0298-s006.xlsx-Sheet1-Genes
Genes (113): ACTG2, ADSS1, AKR1B1, ANKRD29, ANXA13, AOAH, ARHGAP15, ARHGEF6, B3GAT1, CASP1, CCL19, CCL5, CD151, CD2, CD3D, CD3E, CD3G, CD48, CD52, CD53, CD74, CD96, CDH15, COL14A1, COL5A2, CPA3, CXCL10, CXCL9, CXCR4, CYTIP, DNAJC12, DOCK10, DOCK2, DOCK8, DPYSL2, ENTPD1, EPSTI1, ERBB2, EVI2B, FABP4, FADS1, FADS2, FASN, FAT1, FGL2, GAS6, GBP5, GGT5, GLS, GOLM1, GPNMB, GPR174, GUCY1A1, GZMK, HLA-DMA, HLA-DMB, HLA-DPA1, HLA-DPB1, HLA-DQB1, HLA-DRA, HSPA4L, IFI44L, IL2RG, IL7R, INPP5D, ITK, JCHAIN, KLRB1, LAMA3, LAMA4, LCP1, LGALS1, LGALS3, LGALS3BP, LPA, LPCAT2, LPL, LY86, LYZ, MEF2C, MSR1, MYO5A, P4HA1, PBX1, PCSK5, PDE1A, PDE7A, PDGFRB, PIK3CG, PLAAT3, PRKD1, PTPRC, PZP, RASGRP1, ROBO1, SAMD9, SCGN, SESN1, SLC9A9, SORT1, SPP1, SRGN, SYK, TASL, TCF4, TLR7, TM6SF1, TMSB10, TNIK, TRIM22, TSHZ2, WIPF1, ZMAT3

Column: hc9-7-e0298-s005.xlsx-Sheet1-Genes
Genes (660): AASS, ABCB4, ABCC4, ABCC5, ABI3BP, ACADSB, ACE2, ACOT12, ACSL4, ACTG2, ADAM28, ADAMTS1, ADAMTSL2, ADCY10, ADSS1, AEBP1, AHCY, AKR1B1, AKR1B10, ALPK2, ALPL, AMDHD1, ANGPTL4, ANK3, ANKRD1, ANKRD29, ANKRD36B, ANKRD50, ANO10, ANTXR1, ANXA1, ANXA13, ANXA2, ANXA4, ANXA5, AOAH, AP3M2, APOA4, APOA5, APOF, APOL3, AQP1, AQP3, ARHGAP15, ARHGEF6, ARL4D, ARRDC3, ARRDC4, ASPM, ASPN, ATP8B4, AVPR1A, B3GAT1, B3GNT5, BACH2, BCAT1, BICC1, BIRC3, BMP5, BTG2, C1orf198, C7, C9, CA12, CAP2, CAPG, CASP1, CCDC102B, CCDC14, CCDC146, CCDC3, CCDC80, CCDC9B, CCL19, CCL2, CCL20, CCL21, CCL23, CCL5, CCN1, CCN2, CCND2, CD151, CD163L1, CD2, CD24, CD3D, CD3E, CD3G, CD48, CD52, CD53, CD69, CD74, CD96, CDC45, CDH11, CDH15, CDH23, CDH6, CDHR2, CDK5RAP2, CEBPD, CENPK, CENPV, CETP, CFHR3, CFHR4, CFHR5, CFP, CFTR, CH25H, CHAC1, CHI3L1, CHST4, CHST9, CISH, CKAP2, CLDN11, CLEC1B, CLEC2D, CLEC4G, CLEC4M, CLGN, CLIC6, CLIP4, CLSTN2, CMYA5, CNDP1, CNTN3, COL12A1, COL14A1, COL1A1, COL1A2, COL3A1, COL4A1, COL4A2, COL5A1, COL5A2, COL6A3, CPA3, CPN1, CREB3L3, CRIM1, CRISPLD2, CRYAB, CSRNP1, CTSK, CUX2, CXCL10, CXCL13, CXCL2, CXCL6, CXCL8, CXCL9, CXCR4, CYB5R2, CYBRD1, CYP1A1, CYP1A2, CYP26A1, CYP2C19, CYP2D7, CYP7A1, CYTIP, DAB2, DCN, DEFB1, DHODH, DHRS13, DHRS2, DIPK2A, DNAJC12, DOCK10, DOCK11, DOCK2, DOCK5, DOCK8, DPT, DPYSL2, DPYSL3, DTL, DTNA, EEF1A2, EEIG2, EFEMP1, EFHD1, EGFLAM, EHF, EIF5, ELAPOR2, ELOVL7, EMP1, ENO3, ENPP2, ENPP5, ENTPD1, EPB41L4A, EPCAM, EPHA3, EPSTI1, ERBB2, ERICH5, ERV3-1, EVI2B, F13A1, F2RL1, F3, FABP4, FADS1, FADS2, FAM111A, FAM111B, FAM3B, FAP, FASN, FAT1, FBLN5, FBN1, FCAMR, FCN2, FCN3, FGL2, FITM1, FLOT2, FMO1, FMO2, FMOD, FNDC4, FNDC5, FNIP2, FOSB, FOXO1, FPR3, FREM2, FRZB, FSTL3, GABRE, GADD45A, GADD45B, GADD45G, GALNT18, GAS6, GBP5, GCAT, GCDH, GCH1, GDF15, GEM, GGT5, GINS2, GLS, GNMT, GOLM1, GPAM, GPC3, GPC4, GPNMB, GPR174, GPR88, GPRIN3, GRAMD4, GRIA3, GRM8, GRTP1, GSDME, GSN, GUCY1A1, GXYLT2, GZMK, H6PD, HAL, HAMP, HAO2, HAX1, HBB, HBEGF, HELLS, HEPH, HEYL, HGF, HKDC1, HLA-DMA, HLA-DMB, HLA-DPA1, HLA-DPB1, HLA-DQB1, HLA-DRA, HLA-DRB5, HORMAD2, HPRT1, HSD17B14, HSPA2, HSPA4L, HSPB6, HTR2B, IDO2, IFI16, IFI44L, IFIT2, IGF1, IGFALS, IGFBP1, IGFBP2, IGFBP7, IL1RAP, IL1RN, IL2RG, IL32, IL4R, IL7R, IMPA2, INHBE, INPP4B, INPP5D, IP6K3, IRS2, ISLR, ISM1, ITGA2, ITGA6, ITGAV, ITGB8, ITGBL1, ITK, JAG1, JAML, JCHAIN, KCNJ16, KCNK1, KCNN2, KDELR3, KLF11, KLHL3, KLRB1, KNTC1, KRT19, KRT23, KRT7, LACC1, LAMA2, LAMA3, LAMA4, LAMB1, LAMC3, LBH, LCP1, LDHB, LDLR, LDOC1, LEF1, LGALS1, LGALS3, LGALS3BP, LGALS4, LOXL4, LPA, LPAR6, LPCAT2, LPL, LRG1, LRIG1, LRRC1, LRRC31, LTBP1, LUM, LXN, LY86, LYVE1, LYZ, MACC1, MACROH2A2, MAMDC4, MAP1B, MAST4, MCM2, MCM5, MCM6, MCTP2, ME1, MEF2C, MEP1B, MFAP4, MFSD6, MGP, MKX, MLIP, MMP2, MMP7, MMP9, MOXD1, MPZL2, MRAS, MRPL2, MSN, MSR1, MT1A, MT1B, MT1E, MT1F, MT1G, MT1H, MT1M, MT1X, MTHFD2, MUC13, MYC, MYO5A, MYO5C, MYOF, MYOM1, NALCN, NAMPT, NAP1L1, NAV3, NCAM2, NCEH1, NEBL, NEDD4L, NEU4, NFIL3, NNMT, NPL, NPNT, NPR3, NR0B2, NR4A2, NRG1, NUSAP1, OAT, OIT3, OLFML1, OLR1, OPTN, OSBPL3, OXT, P4HA1, PACS1, PACSIN3, PBX1, PC, PCDH18, PCDH20, PCOLCE2, PCSK5, PDE1A, PDE4D, PDE7A, PDGFD, PDGFRA, PDGFRB, PDLIM3, PDZK1IP1, PEG10, PGGHG, PHLDA1, PIGR, PIK3CG, PIK3IP1, PIP4P2, PIWIL4, PKHD1, PLA2G4C, PLAAT3, PLAU, PLCXD3, PLIN1, PLP2, PLXNC1, PODN, PPARGC1A, PPP1R1A, PPP1R3C, PRDM1, PRELP, PRICKLE1, PRKAA2, PRKCE, PRKD1, PROM1, PTGDS, PTGIS, PTPN13, PTPRC, PTPRM, PWWP3B, PZP, RAB25, RAB31, RAB43, RABGAP1L, RALGPS1, RAMP1, RAP2A, RARRES1, RASD1, RASEF, RASGRP1, RASGRP3, RAVER2, RBMS3, RCL1, RERG, RFTN2, RGS1, RGS4, RHOB, RNASE1, RNASE6, RND1, RND2, RNF152, ROBO1, RPS6KA1, RRS1, S100A11, S100A12, S100A8, SAA1, SAA2, SAMD9, SCGN, SCPEP1, SCRN1, SCTR, SDS, SEL1L3, SEMA3C, SERPINB8, SERPINE2, SESN1, SESN3, SFRP5, SGCB, SH2D1A, SH3YL1, SHBG, SIPA1L2, SLC12A2, SLC16A10, SLC16A7, SLC17A2, SLC17A4, SLC1A1, SLC22A10, SLC22A15, SLC25A18, SLC25A25, SLC27A5, SLC2A12, SLC2A3, SLC35G1, SLC44A3, SLC51B, SLC5A1, SLC5A6, SLC5A9, SLC6A16, SLC9A9, SLCO1A2, SLCO1B3, SLCO2A1, SLFN11, SLFN5, SLIT2, SLITRK3, SMOC1, SMOC2, SNAP25, SNRPA1, SOCS2, SORT1, SOX9, SPARCL1, SPATA18, SPATS2, SPINK1, SPINT2, SPON1, SPP1, SQLE, SRD5A2, SRGN, SRPX, SRPX2, ST14, ST3GAL6, ST8SIA4, STK39, STMN2, SULF2, SULT1C2, SUSD2, SVEP1, SYBU, SYK, TACSTD2, TARBP1, TASL, TC2N, TCF4, TESC, TGFB2, THBS1, THBS2, THEMIS, THNSL2, THOP1, THRSP, THY1, TIMP1, TLR7, TM6SF1, TMC4, TMED6, TMEM144, TMEM154, TMEM156, TMEM45B, TMEM63A, TMEM98, TMSB10, TNFRSF12A, TNFRSF21, TNIK, TOP2A, TP53I3, TRAM2, TREM2, TRIM22, TRPS1, TSHZ2, TSPAN13, TSPAN3, TSPAN8, TUSC3, TYMS, UBD, UBE2Q2, UGT2A3, UNC93A, UPP2, VCAN, VIL1, VIM, VPS41, VPS45, VPS8, VTCN1, VWF, WIPF1, YRDC, ZBTB21, ZBTB33, ZDHHC2, ZFPM2, ZMAT3, ZNF117, ZNF827, ZNF83
